Paper: PMC11787193 (part 10 of 11)
Gene lists read by software from the paper's tables and supplementary files (Rummagene). Names were converted to human gene symbols, whatever the organism studied; row order is not kept.

Column: 441_2024_3933_MOESM1_ESM.xlsx-EATDS_RPL30_C1-Genes
Genes (1627): A4GALT, AAMP, AARS1, ABCF1, ABHD11, ABHD17A, ABI1, ACADM, ACAP2, ACAT1, ACBD3, ACBD6, ACER3, ACIN1, ACOT4, ACOT9, ACOX1, ACSF2, ACSL5, ACTA2, ACTB, ACTG1, ACTG2, ACTN4, ACTR10, ACTR1B, ACTR2, ACTR3, ADAM19, ADD1, ADD3, ADGRA2, ADGRE5, ADH5, ADI1, ADM, ADRM1, AEBP1, AFAP1, AFDN, AFF4, AHR, AHSA1, AIG1, AIMP1, AIMP2, AIP, AK3, AKAP9, AKR1A1, ALAD, ALAS1, ALDH1A1, ALDH1A3, ALDH1L2, ALDH7A1, ALKAL1, ALKBH6, ALKBH7, AMN1, AMOTL2, ANAPC15, ANKIB1, ANKMY2, ANKRD1, ANKRD13A, ANTKMT, ANXA1, ANXA11, ANXA2, ANXA4, ANXA5, ANXA6, ANXA7, AP2B1, AP2M1, AP2S1, AP3B1, APBB1IP, API5, APIP, APLP2, APOA1, APOE, APOOL, APP, ARCN1, ARF4, ARF5, ARFGAP3, ARFIP1, ARGLU1, ARHGAP1, ARHGAP28, ARHGAP29, ARHGAP31, ARHGAP5, ARHGDIA, ARHGEF2, ARID4A, ARID4B, ARID5B, ARIH2, ARL3, ARL4D, ARL6IP5, ARL8B, ARMC10, ARNT, ARPC2, ARPC3, ARPC4, ARPC5, ASAH1, ASCC3, ASNS, ASPH, ASPSCR1, ATF4, ATF5, ATF6, ATG3, ATL3, ATP5F1A, ATP5F1C, ATP5F1D, ATP5IF1, ATP5MC2, ATP5MC3, ATP5ME, ATP5PB, ATP5PF, ATP6AP2, ATP6V0D1, ATP6V1B2, ATP6V1D, ATP6V1F, ATP6V1G1, ATP6V1H, ATPAF2, ATRX, ATXN10, ATXN3, AUP1, B2M, B3GAT3, BAD, BAG1, BAG6, BCAP29, BCAP31, BCAT1, BCAT2, BCCIP, BCL2L12, BCL7C, BCLAF1, BECN1, BIN1, BIRC2, BLOC1S2, BLVRB, BMP1, BOD1L1, BOK, BRD4, BRD7, BRD9, BRI3, BRMS1, BRWD1, BST2, BTBD2, BTBD7, BTF3L4, BUD23, BUD31, BZW1, BZW2, C11orf68, C12orf57, C18orf21, C1QBP, C1QTNF1, C1QTNF12, C1QTNF2, C1orf198, C1orf53, C3orf38, C5orf24, C9orf78, CALCOCO2, CALD1, CALM1, CAMK2D, CAMK2G, CAP1, CAPG, CAPN1, CAPN2, CAPNS1, CAPZA1, CAPZA2, CAPZB, CARD19, CARS1, CAST, CAVIN1, CAVIN3, CBLB, CBX5, CCAR1, CCDC107, CCDC112, CCDC124, CCDC127, CCDC186, CCDC50, CCDC6, CCDC80, CCDC9, CCDC90B, CCDC93, CCL5, CCN1, CCN2, CCN5, CCND1, CCND2, CCND3, CCNDBP1, CCNG1, CCPG1, CCS, CCSER2, CCT3, CCT4, CCT5, CCT7, CCT8, CD164, CD248, CD2AP, CD34, CD63, CD81, CDC123, CDC37, CDC37L1, CDC42, CDC42BPA, CDC42EP3, CDC5L, CDH11, CDIPT, CDK7, CDK9, CDKN1A, CEBPB, CEBPG, CEBPZ, CEMIP, CERCAM, CETN3, CFAP298-TCP10L, CFAP36, CFDP1, CFL1, CFL2, CHAC1, CHCHD6, CHID1, CHLSN, CHMP1A, CHMP2A, CHMP2B, CHMP4B, CHMP6, CHRDL1, CHTOP, CHURC1, CIAPIN1, CIB1, CIRSR, CLDND1, CLIC4, CLINT1, CLIP1, CLNS1A, CLTA, CLU, CMBL, CMSS1, CMTM3, CNBP, CNDP2, CNEP1R1, CNN1, CNN2, CNN3, CNOT2, COL14A1, COL15A1, COL18A1, COL1A1, COL1A2, COL3A1, COL4A2, COL8A1, COMMD2, COMMD4, COMMD5, COMMD9, COMT, COPA, COPB1, COPB2, COPS3, COPS5, COPS6, COPS7A, COPZ2, COQ4, COQ9, CORO1B, COX4I1, COX6A1, COX7A2L, CPNE1, CPNE3, CPSF2, CREB3, CRIM1, CRLF1, CRTAP, CRYL1, CSDE1, CSNK1D, CSNK2A2, CSRP1, CST3, CTBP1, CTDSPL, CTNNA1, CTNND1, CTSA, CTSD, CTSF, CTSH, CTSV, CTTN, CUEDC2, CUL1, CUL3, CUL5, CUTA, CUTC, CUX1, CWC27, CYB5A, CYBA, CYBRD1, CYC1, CYP1B1, CYTH2, CZIB, DAB2, DARS1, DBI, DBNDD2, DCAF7, DCAF8, DCN, DCPS, DCTN2, DCTN3, DCTN6, DCXR, DDAH2, DDOST, DDRGK1, DDX1, DDX17, DDX21, DDX39B, DDX5, DDX6, DEAF1, DENND2B, DENND2C, DERL2, DHDH, DHRS1, DHRS3, DHRS9, DHX29, DHX36, DIAPH2, DICER1, DLD, DLGAP4, DMAC2, DMAP1, DNAJA1, DNAJA2, DNAJA3, DNAJB4, DNAJB6, DNAJC7, DNASE1L1, DNPH1, DNTTIP1, DPCD, DPM1, DPYSL3, DST, DSTN, DTD1, DTWD1, DUSP11, DYM, DYNC1I2, DYNC1LI1, DYNC1LI2, EAPP, ECHDC1, ECHDC2, ECHS1, ECI2, ECM2, ECPAS, ECSIT, EEA1, EEF1B2, EEF1D, EEF1G, EFEMP1, EFEMP2, EFNB1, EHBP1L1, EHD1, EIF1, EIF1B, EIF2A, EIF2AK2, EIF2B2, EIF2S2, EIF3D, EIF3E, EIF3F, EIF3G, EIF3H, EIF3I, EIF3L, EIF4A1, EIF4A2, EIF4A3, EIF4B, EIF4G1, EIF4G3, EIPR1, ELF1, ELOB, EMC10, EMC2, EMILIN1, EMILIN2, EML4, EMP1, ENC1, ENDOV, ENO1, ENO3, EP300, EPAS1, EPB41L2, EPDR1, EPHX1, EPN1, EPRS1, EPS15, ERGIC3, ERP29, ERP44, ESD, ESF1, ESYT2, ETF1, ETFA, ETHE1, EWSR1, EXOC1, EZR, F3, FADD, FADS3, FAM111A, FAM114A1, FAM114A2, FAM13C, FAM234A, FAM3A, FAP, FARP1, FBLIM1, FBLN1, FBLN2, FBLN5, FBN1, FBXO11, FBXO22, FBXO9, FCGRT, FDX1, FER, FERMT2, FEZ2, FGF2, FH, FHL1, FHL2, FHL3, FIBP, FILIP1L, FKBP10, FKBP3, FKBP4, FKBP7, FKBP9, FLII, FLNA, FLOT1, FMC1, FNDC3B, FNTA, FOLR1, FOLR2, FOXS1, FSTL1, FUNDC1, FXR1, FYTTD1, G3BP2, G6PC3, G6PD, GADD45A, GADD45B, GADD45G, GALK1, GALNT1, GAMT, GARS1, GAS6, GCC2, GDE1, GDF15, GEMIN4, GET3, GFUS, GGNBP2, GHITM, GID8, GINM1, GLG1, GLIPR2, GLIS2, GLMP, GLRX3, GLS, GLT8D1, GLUD1, GMDS, GMPPA, GMPS, GNAI1, GNAI2, GNAI3, GNB4, GNPDA1, GNPDA2, GOLGA3, GOLGB1, GOLM1, GPAA1, GPS1, GPX1, GPX8, GRB10, GRHPR, GRN, GRSF1, GSDMD, GSK3B, GSN, GSTO1, GTF2B, GTF3A, GYG1, H2AJ, H3-3A, HACD2, HACD4, HADH, HADHA, HADHB, HAND2, HAUS2, HAX1, HBP1, HBS1L, HDGF, HEBP1, HERPUD1, HERPUD2, HIF1A, HK1, HLTF, HMG20B, HNRNPA2B1, HNRNPH3, HNRNPK, HNRNPM, HOOK3, HP1BP3, HPS5, HSD11B1L, HSD17B10, HSD17B12, HSD3B7, HSDL2, HSPA14, HSPA4, HSPA8, HSPA9, HSPB1, HSPB6, HSPD1, HTRA1, HTT, HUWE1, HYI, IBTK, ICAM1, ID2, ID3, ID4, IDH1, IDH2, IDH3B, IDH3G, IFI30, IFIT1, IFITM3, IFNAR1, IFNGR2, IGF2BP2, IGF2R, IGFBP2, IGFBP4, IGFBP5, IGFBP7, IK, IKBIP, IL6, IL6ST, ILF2, ILK, IMP4, INTS11, IQGAP1, IRAK4, IRF3, ISCU, ISG15, ISM1, ITFG1, ITGA11, ITGB1, ITM2B, ITM2C, ITPRID2, ITSN1, JADE1, JAG1, JAK1, JAM3, JDP2, JMJD1C, JMJD8, JUP, KARS1, KCNAB3, KCTD10, KDM4B, KIF12, KIF1C, KIF5B, KIFAP3, KIN, KLF10, KLF13, KLF3, KLF4, KLHDC2, KMT5A, KRAS, KRT7, LAMB1, LAMP1, LAMP2, LAMTOR2, LAP3, LAPTM4A, LAPTM4B, LARS1, LATS2, LEPROT, LGALS1, LGALS3, LGALS3BP, LGMN, LHFPL6, LIMA1, LIMCH1, LIMS2, LIN7C, LMAN2, LMCD1, LMNA, LMOD1, LOX, LOXL1, LOXL3, LPP, LRP3, LRPAP1, LRRC41, LRRC42, LRRFIP2, LSAMP, LTBP2, LUC7L3, LUM, LXN, LY96, LYRM1, LZTS2, M6PR, MACF1, MACO1, MACROH2A1, MAEA, MAGED1, MAGOH, MAN1A1, MAP1A, MAP1B, MAP2K2, MAP3K20, MAP4, MAP4K3, MAP4K5, MAP7D1, MAPK12, MARCKS, MARS1, MAT2B, MBNL1, MCEE, MDFIC, MDH1, MDM2, MEA1, MEAF6, MED13L, MED8, MEF2A, MESD, MESP2, METRNL, METTL23, METTL26, MEX3D, MFAP4, MFAP5, MFGE8, MFRP, MFSD12, MGAT2, MGAT4B, MGMT, MGP, MGST3, MIB1, MICAL1, MICOS13, MICU1, MICU2, MIER1, MIF4GD, MISP3, MKNK2, MLX, MMADHC, MMP14, MMP23B, MNAT1, MOB4, MOCS2, MON2, MORF4L1, MORN2, MPC2, MPDZ, MPV17L2, MRC2, MRPL13, MRPL15, MRPL16, MRPL2, MRPL24, MRPL3, MRPL37, MRPL38, MRPL57, MRPL58, MRPL9, MRPS10, MRPS14, MRPS15, MRPS18B, MRPS21, MRPS23, MRPS31, MRPS7, MRPS9, MSMB, MSMO1, MSRB1, MSRB3, MT-ATP6, MT-CO1, MT-CO2, MT-CO3, MT-CYB, MT-ND2, MT-ND3, MT-ND4, MT-ND4L, MT-ND5, MTAP, MTCH1, MTRES1, MTREX, MTX2, MVB12A, MVP, MX1, MXRA8, MYCBP2, MYDGF, MYH11, MYL12A, MYL6, MYL9, MYLK, MYO10, MYO1C, MYO1D, MYOF, N4BP1, NAA20, NABP2, NAGK, NAP1L1, NAP1L4, NARS1, NAV3, NAXE, NCK1, NCOA4, NCOA7, NDN, NDUFA10, NDUFA11, NDUFA13, NDUFA5, NDUFA8, NDUFA9, NDUFAF3, NDUFB10, NDUFB4, NDUFB7, NDUFB8, NDUFB9, NDUFC2, NDUFS2, NDUFS3, NDUFS4, NDUFS5, NDUFV1, NECAP2, NEDD9, NEK7, NELFCD, NENF, NEXN, NF1, NFE2L1, NFE2L2, NFIC, NFIX, NFKBIA, NFKBIB, NFKBIL1, NFKBIZ, NFU1, NIBAN1, NID2, NIFK, NIN, NIPBL, NIPSNAP3A, NOAZFP, NOL3, NOL7, NOSIP, NPAS2, NPEPPS, NPM1, NPR3, NPTN, NQO2, NR1H2, NR2F1, NR3C1, NRAS, NRBF2, NRBP1, NSA2, NSMCE1, NSRP1, NT5C2, NT5C3B, NTMT1, NTPCR, NUAK1, NUB1, NUCKS1, NUDC, NUFIP2, NUPR1, NVL, NXF1, OAS2, OCIAD2, OGA, OGFR, OLA1, OLFML3, OPTN, OSBPL8, OSBPL9, OSTC, OSTF1, OSTM1, OXA1L, P3H3, P4HA2, P4HB, PACSIN3, PAFAH1B1, PAFAH1B3, PAK1IP1, PAK2, PALLD, PAQR9, PARK7, PARP3, PARP8, PARVA, PAWR, PBRM1, PBXIP1, PCGF5, PCM1, PCMT1, PCMTD1, PCNP, PCOLCE, PCP4L1, PDAP1, PDCD10, PDE1A, PDE5A, PDHB, PDIA3, PDLIM5, PDLIM7, PDZD11, PEF1, PELO, PEPD, PERP, PET100, PFKP, PFN1, PGAM5, PGAP2, PGK1, PGLS, PGS1, PHAX, PHB1, PHF6, PHGDH, PHLDA2, PHLDB2, PHYH, PI4K2B, PI4KA, PIGT, PIK3C2A, PIK3R1, PIN1, PITPNB, PJA1, PJA2, PKDCC, PKIA, PKN1, PKN2, PLAAT3, PLAC9, PLAU, PLAUR, PLCB1, PLD3, PLEKHO1, PLGRKT, PLIN2, PLK2, PLP2, PLPP1, PLS3, PLXDC2, PLXNA2, PMEPA1, PMM1, PMPCB, PNISR, PNPLA2, POLB, POLDIP3, POLR2E, POLR3D, PON2, POSTN, PPFIBP1, PPHLN1, PPIB, PPIC, PPP1R12A, PPP1R14A, PPP1R14B, PPP1R21, PPP1R35, PPP2R1A, PPP3CB, PPP4C, PPP4R2, PQBP1, PRADC1, PRDX2, PRDX4, PRDX5, PRKAR1A, PRKCSH, PRMT1, PRNP, PROS1, PRP4K, PRPF40A, PSAT1, PSMA1, PSMA3, PSMA5, PSMA6, PSMA7, PSMB1, PSMB10, PSMB2, PSMB3, PSMB4, PSMB7, PSMB8, PSMB9, PSMC1, PSMC2, PSMC3, PSMC4, PSMC5, PSMC6, PSMD12, PSMD13, PSMD2, PSMD3, PSMD4, PSMD7, PSMD8, PSME1, PSME2, PSPH, PTBP3, PTGIS, PTOV1, PTPN12, PTPN13, PTPN18, PTTG1IP, PTX3, PUF60, PXK, PYCR1, PYCR3, QARS1, QDPR, QRICH1, RAB11B, RAB18, RAB1A, RAB4A, RAB5A, RAB5C, RAB7A, RAB9A, RABAC1, RABEP1, RACK1, RAD23A, RAD23B, RAI14, RALA, RALY, RANBP6, RAP1A, RAP1GDS1, RAP2A, RARG, RARRES1, RARRES2, RARS1, RASA1, RASL11A, RASSF1, RBBP7, RBFOX2, RBM25, RBM39, RBM42, RBMS1, RBMS3, RBPMS, RBX1, RCAN2, RCN2, REEP3, REEP5, RER1, REST, REX1BD, REXO2, RFNG, RHBDD2, RHOA, RHOQ, RHOU, RIDA, RIOK3, RND3, RNF13, RNF146, RNF181, RNF187, RNF19A, RNH1, RNPEP, RO60, ROCK1, ROCK2, ROMO1, RPIA, RPL10, RPL17-C18orf32, RPL21, RPL22L1, RPL27, RPL3, RPL30, RPL31, RPL35, RPL36A-HNRNPH2, RPL38, RPL4, RPL7, RPL7L1, RPL8, RPLP2, RPN2, RPS13, RPS16, RPS17, RPS18, RPS20, RPS28, RPS4X, RPS6, RPS8, RPS9, RRAGA, RRAS, RRBP1, RSF1, RSRC1, RSRC2, RSU1, RTCA, RTCB, RTF2, RTRAF, RUNX1T1, RUSC2, RUVBL1, RYK, S100A1, S100A11, S100A4, S100A6, SAMM50, SAP30, SARAF, SARS1, SBDS, SBNO1, SCAND1, SCARB2, SCFD1, SCOC, SCP2, SDCBP, SDF2, SDF4, SDHB, SDHC, SDHD, SEC11A, SEC24D, SELENOM, SELENOO, SELENOS, SEMA3C, SEMA3D, SEPTIN11, SEPTIN7, SEPTIN8, SERINC3, SERPINB6, SERPINF1, SERPING1, SERPINH1, SERTAD1, SERTAD3, SESN2, SF3A3, SF3B1, SF3B2, SF3B4, SF3B6, SFRP1, SFRP2, SFRP4, SGCE, SGK1, SH3BGR, SH3GL1, SHARPIN, SHISA5, SHMT2, SIPA1L1, SIRT2, SKIC3, SKIC8, SKIL, SKP1, SLC12A4, SLC1A5, SLC25A17, SLC25A24, SLC25A3, SLC25A4, SLC25A5, SLC2A4RG, SLC30A7, SLC38A10, SLC38A5, SLC39A1, SLC3A2, SLIRP, SMAD6, SMAD9, SMAP2, SMARCA2, SMARCA5, SMARCB1, SMARCC1, SMARCD3, SMARCE1, SMCHD1, SMIM19, SMTN, SNAP29, SNF8, SNRNP200, SNRNP40, SNRPC, SNTB2, SNW1, SNX17, SNX18, SNX2, SNX3, SNX6, SNX9, SOD2, SOD3, SORBS2, SPAG8, SPAG9, SPC24, SPOCK3, SPON2, SPOP, SPPL2A, SPRY1, SPRYD3, SPRYD7, SPTAN1, SPTBN1, SQSTM1, SRI, SRP19, SRP68, SRPK2, SRPX, SRRM1, SRSF3, SRSF4, SRSF5, SRSF6, SRSF7, SSBP1, SSPN, ST13, STARD3NL, STAT1, STK16, STK17A, STK25, STK38L, STOM, STOML2, STRAP, STUB1, STX10, STX12, STX8, SUCLA2, SUCLG1, SUCLG2, SUGT1, SUMF1, SUPT3H, SURF1, SVEP1, SVIL, SWAP70, SYAP1, SYNE2, SYNPO2, TAF10, TAF1D, TAGLN, TALDO1, TARS1, TASOR, TATDN1, TAX1BP1, TBCB, TCEA2, TCF25, TCF4, TCF7L2, TCP1, TEAD1, TEAD3, TERF2IP, TFG, TFPI2, TGFB2, TGFB3, TGIF1, TGM2, THAP3, THBS1, THBS2, THRAP3, THY1, THYN1, TIA1, TIMM22, TIMM50, TIMP1, TIMP3, TJP1, TKT, TLE1, TLN1, TM2D1, TM2D2, TM2D3, TM4SF1, TM9SF2, TMA7, TMBIM6, TMED3, TMEM106B, TMEM11, TMEM123, TMEM126A, TMEM126B, TMEM160, TMEM165, TMEM200A, TMEM205, TMEM245, TMEM263, TMEM42, TMEM47, TMEM59, TMEM59L, TMEM63B, TMEM65, TMEM70, TMEM98, TMF1, TMPRSS11F, TMUB1, TNFAIP8, TNFRSF1A, TNFSF12, TNS1, TOB2, TOMM40, TOMM7, TOP1, TOP2B, TOPORS, TOR1A, TOR1AIP2, TPD52L2, TPGS1, TPK1, TPM1, TPM4, TPR, TPRG1L, TPST1, TPT1, TRABD, TRADD, TRAP1, TRAPPC3, TRAPPC5, TRIM22, TRIM47, TRIM8, TRIP11, TRIP6, TRMT1L, TRPC4AP, TSC22D4, TSEN34, TSN, TSPAN3, TSPAN4, TSPO, TSR3, TSSC4, TTC1, TTC14, TTC3, TTLL7, TUBA1B, TUBB2B, TUBB6, TUBG1, TUBGCP2, TUFM, TULP3, TUSC3, TWF2, TXNDC12, TXNDC15, TXNDC5, TXNDC9, TXNL1, UBA1, UBA3, UBALD1, UBB, UBC, UBE2B, UBE2H, UBE2L6, UBN1, UBXN1, UBXN2A, UBXN4, UBXN6, UCHL1, UCHL3, UCK2, UFC1, UFD1, UFL1, UGP2, UNC45A, UNC50, UQCC5, UQCRC1, UQCRC2, URI1, UROD, USE1, USO1, USP18, USP25, USP5, USP53, USP8, UTP11, UTP6, UTRN, VAMP5, VAMP7, VAPB, VARS1, VASN, VASP, VAT1, VCL, VDAC1, VEZF1, VIM, VIRMA, VKORC1, VPS13C, VPS25, VPS26A, VPS28, VPS29, VPS4B, VPS51, VTA1, WARS1, WASF2, WASHC3, WBP1, WBP1L, WBP4, WDR1, WDR13, WDR45, WDR55, WDR83OS, WFDC1, WIPI1, WSB1, WSB2, WWTR1, XBP1, XPC, XPNPEP1, XRN2, YAP1, YARS1, YBX1, YBX3, YIPF4, YIPF5, YIPF6, YTHDC1, YWHAB, YWHAZ, YY1, ZC2HC1A, ZC3H13, ZCCHC9, ZEB2, ZFAND3, ZFAND5, ZFAND6, ZFP36L2, ZFPL1, ZFR, ZMAT3, ZMAT5, ZNF146, ZNF24, ZNF277, ZNF512B, ZNF524, ZNF75D, ZNFX1, ZNHIT1, ZNHIT6, ZPR1

Column: 441_2024_3933_MOESM1_ESM.xlsx-EATDS_RPL30_C2-Genes
Genes (1526): ABCE1, ABHD11, ABL1, ABR, ACLY, ACO2, ACP4, ACSL4, ACSL5, ACTG1, ACTG2, ACTN4, ACTR1A, ACTR2, ACYP1, ADAM12, ADAM19, ADAM9, ADAMTS2, ADAT2, ADGRG6, ADI1, ADISSP, AEBP1, AGPAT1, AGPAT3, AGPS, AIDA, AK4, AK6, AKIP1, AKIRIN1, AKR1B1, ALDH18A1, ALDH3A2, ALDH7A1, ALG5, ALKBH5, ALKBH7, ALYREF, AMD1, AMFR, AMZ2, ANAPC13, ANAPC15, ANGPTL2, ANKFY1, ANKRD29, ANKRD39, ANLN, ANTKMT, ANTXR2, ANXA5, AP1M1, AP1S1, AP1S2, AP2A1, AP2S1, AP3S1, APBB3, API5, APIP, APRT, AREG, ARF1, ARF4, ARF6, ARHGAP21, ARHGAP31, ARHGDIA, ARL1, ARL3, ARL5A, ARL6IP1, ARL8A, ARL8B, ARMC1, ARMC10, ARNT, ARPC1B, ARPC2, ARPC3, ARPC4, ARPC5, ARPC5L, ASPDH, ASPH, ATAD2, ATP13A3, ATP1A1, ATP1B1, ATP2A2, ATP2B1, ATP5F1C, ATP5F1D, ATP5IF1, ATP5MC1, ATP5MC3, ATP5ME, ATP5MG, ATP5MK, ATP5PB, ATP5PF, ATP5PO, ATP6AP1, ATP6V0B, ATP6V0D1, ATP6V1C1, ATP6V1D, ATP6V1E1, ATP6V1F, ATP6V1G1, ATPAF2, AUP1, AURKAIP1, AVEN, AVPI1, AXL, AZIN1, B2M, B3GAT3, B4GALT2, B9D1, BAG2, BAG3, BCAP29, BCAP31, BCAS4, BCCIP, BCKDK, BCL2L12, BET1, BEX3, BGN, BHLHE40, BIRC5, BLOC1S2, BMAL2, BMP1, BPNT2, BRD2, BRD9, BRWD1, BTG3, BUD23, BUD31, C11orf58, C12orf57, C15orf40, C18orf21, C19orf53, C1QTNF6, C1orf21, C1orf53, C21orf91, C5orf24, C6orf89, C9orf78, CACYBP, CALM1, CALM3, CALU, CAMK2D, CAND1, CAP1, CAPG, CAPNS1, CAPZA1, CAPZA2, CARD19, CARHSP1, CARM1, CASP3, CAV2, CAVIN1, CBLB, CBX3, CCDC12, CCDC124, CCDC142, CCDC167, CCDC25, CCDC28B, CCDC34, CCDC59, CCL2, CCM2, CCNB1IP1, CCNC, CCND1, CCND3, CCNL2, CCNY, CCT6A, CD151, CD276, CD34, CD44, CD47, CD63, CD81, CDC26, CDC42, CDC42EP5, CDH11, CDH2, CDIPT, CDK16, CDK2AP1, CDK4, CDK6, CDKN3, CDPF1, CDV3, CEMIP, CEND1, CENPS, CEP164, CEP20, CERS2, CFAP36, CFAP90, CFAP97, CFL1, CFL2, CHAC1, CHCHD1, CHCHD4, CHCHD6, CHID1, CHLSN, CHMP1A, CHMP2A, CHMP6, CHP1, CHPF, CHPF2, CHPT1, CHRAC1, CHRNB1, CHST10, CHSY1, CHTOP, CIAO2B, CIAPIN1, CIB1, CIB2, CIBAR1, CISD2, CISD3, CKS2, CLEC11A, CLMP, CLNS1A, CLPTM1L, CLSTN1, CLTA, CLTB, CLTC, CMC1, CMPK1, CMTM3, CNBP, CNDP2, CNIH1, CNIH4, CNN3, CNOT4, CNOT7, COL15A1, COL1A1, COL4A2, COL5A1, COL6A1, COL6A3, COLGALT1, COMMD2, COMMD4, COMMD6, COMT, COPG1, COPS6, COPS7A, COPS8, COPZ1, COPZ2, COQ4, COX17, COX20, COX4I1, COX5A, COX5B, COX6A1, COX6A2, COX7A2, COX7B, COX7C, COX8A, COXFA4, CRLS1, CRYAB, CSF1, CSNK1A1, CSPG4, CSRP1, CSRP2, CSTB, CTDNEP1, CTHRC1, CTNNA1, CTNNB1, CTNNBIP1, CTSB, CTSC, CTSH, CTTN, CUTA, CWC15, CXXC5, CYB5B, CYBA, CYCS, CYP1B1, CZIB, DAZAP1, DBI, DBNL, DCAF7, DCBLD1, DCTN3, DCTN4, DCTN5, DCTN6, DCTPP1, DCUN1D5, DCXR, DDAH1, DDB1, DDX18, DDX21, DDX24, DDX3X, DDX42, DDX54, DDX6, DEGS1, DEK, DENND2B, DENND2C, DENND5A, DENR, DERL1, DERL2, DES, DESI1, DESI2, DHX30, DIABLO, DIP2B, DIPK1A, DKC1, DLGAP4, DLST, DNAJB6, DNAJC1, DNAJC19, DNAJC2, DNAJC5, DNAJC8, DNASE1L1, DNM2, DNMT1, DNPH1, DNTTIP2, DPCD, DPF2, DPM1, DPM2, DPY30, DPYSL3, DRAP1, DRG1, DTD1, DTWD1, DTYMK, DUSP3, DUT, DYNLL1, DYNLL2, DYNLT1, DYNLT3, EAPP, EBNA1BP2, EBPL, ECM1, EFNB1, EHD3, EI24, EIF1, EIF1AX, EIF3B, EIF3J, EIF4E, EIF4E2, EIF4EBP2, EIF4G2, EIF4H, EIF5B, ELAVL1, ELOA, ELOB, ELOC, ELOVL1, ELOVL6, EMC3, EMC4, EMC7, EMC9, EMG1, EMILIN1, EMP1, EMP3, ENAH, ENG, ENSA, ENTPD3, ENY2, EPDR1, EPS8, ERG28, ERGIC1, ERH, ERLEC1, ESM1, ETF1, EVI5, EXOC5, EXOSC4, EXOSC5, EXT1, FAABTP, FABP3, FABP5, FADD, FAM111A, FAM120A, FAM162A, FAM168B, FAM20C, FAM32A, FAM3C, FAM89B, FASN, FBLIM1, FERMT1, FERMT2, FEZ2, FHL1, FHL2, FHL3, FIBP, FKBP14, FKBP3, FKBP4, FKBP8, FLAD1, FLNB, FLNC, FMC1, FMNL3, FMOD, FN1, FNTA, FOSL1, FSCN1, FSTL1, FSTL3, FUCA1, FUNDC2, FUS, FYRD1, GADD45A, GADD45GIP1, GALNT2, GAR1, GARIN5A, GAS2L1, GATA4, GATAD2A, GBF1, GCHFR, GDE1, GDI2, GET1, GFUS, GGH, GINM1, GINS1, GIPC1, GLRX3, GLRX5, GMNN, GNA11, GNA12, GNB1, GNB2, GNG10, GNPDA1, GNPNAT1, GOLGA7, GOLT1B, GORASP2, GOT2, GPAA1, GPAT4, GPATCH11, GPATCH4, GPC1, GPN1, GPX1, GPX4, GPX7, GRB2, GRK5, GSE1, GSPT2, GSTO1, GTF2E2, GTF2F2, GTF2H5, GTF2I, GUCD1, GYG1, H2AZ1, H3-3A, HACD1, HACD2, HACD3, HAND2, HAUS2, HDGFL3, HDIP1, HEBP1, HES6, HEY2, HGS, HIGD1A, HIGD2A, HILPDA, HINT1, HK1, HMGA1, HMGB2, HMGN3, HNRNPA0, HNRNPD, HNRNPH1, HNRNPUL1, HP1BP3, HPRT1, HRAS, HSBP1, HSD11B1L, HSD17B10, HSP90B1, HSPA14, HSPB1, HSPB6, HSPE1, HSPG2, HUS1, HYAL2, HYI, HYPK, IAH1, ID1, ID2, IDH3A, IDI1, IDUA, IER5, IFI30, IFITM3, IFRD2, IFT20, IL11, IL27RA, ILF3, IMMP1L, IMP3, IMP4, IMPDH1, INPP5F, INTS1, IPO7, IPO9, IRF2BP2, ISG15, IST1, ITFG1, ITGA5, ITGAV, ITGB1, ITGB1BP1, ITGB3, ITM2C, IVNS1ABP, JPT1, JPT2, KCNAB3, KCTD20, KDELR2, KDELR3, KGD4, KHSRP, KIAA0930, KIAA2013, KIF5B, KITLG, KLF10, KLHDC3, KPNA1, KPNA2, KPNA3, KPNA4, KPNB1, KRAS, KRT10, KRT7, KRTCAP2, LAMC1, LAMTOR1, LAMTOR2, LAMTOR3, LAMTOR5, LARP1, LARS1, LASP1, LDB1, LEPROT, LEPROTL1, LETM1, LGALS1, LGMN, LIMK2, LIN7C, LITAF, LLPH, LMAN1, LMAN2, LMF2, LOXL1, LPGAT1, LRRC59, LRRC8A, LSM2, LSM3, LSM4, LSM6, LSM7, LSM8, LTAP1, LTBP1, LTBP2, LTBP3, LTC4S, LUC7L2, LUM, LUZP1, LXN, LYAR, LYPLA1, M6PR, MACROH2A1, MAD2L1, MAD2L2, MAGOHB, MALSU1, MAP1LC3B, MAP2K3, MAP3K20, MAPK1, MAPK14, MAPK1IP1L, MAPK6, MAPK7, MAPRE1, MBD3, MBOAT7, MBTPS1, MCEE, MCFD2, MCM6, MCUB, MDFI, MDH2, MEA1, MED1, MED28, MED31, MED4, MEMO1, MEPCE, MESD, MESP1, METAP2, METRNL, METTL21A, METTL26, METTL9, MFSD12, MGAT1, MGAT2, MGAT4A, MGAT4B, MGST3, MIB1, MICOS13, MIEN1, MIF, MIF4GD, MISP3, MIX23, MKKS, MLF2, MMD, MMP14, MMP2, MOB1A, MORF4L2, MORN2, MOSMO, MPC2, MPV17L2, MPZL1, MRPL11, MRPL15, MRPL17, MRPL18, MRPL20, MRPL22, MRPL24, MRPL27, MRPL33, MRPL35, MRPL36, MRPL40, MRPL42, MRPL43, MRPL50, MRPL51, MRPL52, MRPL55, MRPL57, MRPL58, MRPS10, MRPS12, MRPS14, MRPS15, MRPS18C, MRPS21, MRPS23, MRPS24, MRPS25, MRPS26, MRPS33, MRPS7, MRTO4, MSMB, MSN, MSRB1, MTA2, MTDH, MTERF3, MTHFD2, MTRES1, MVB12A, MYBBP1A, MYBL1, MYBL2, MYL12A, MYL6, MYL9, MYO10, MYO1C, MYO1D, MYO1E, MYO5A, MZT1, NAA15, NAA20, NAA50, NAA60, NABP2, NANS, NAP1L4, NAPG, NASP, NAXE, NCAM1, NCBP2, NCK2, NCS1, NDFIP1, NDRG1, NDUFA1, NDUFA11, NDUFA13, NDUFA2, NDUFA5, NDUFA8, NDUFAB1, NDUFAF3, NDUFAF4, NDUFB10, NDUFB11, NDUFB2, NDUFB3, NDUFB4, NDUFB6, NDUFB7, NDUFB8, NDUFB9, NDUFC2, NDUFS3, NDUFS5, NDUFV2, NEDD8, NENF, NES, NEXN, NFKBIB, NFU1, NIBAN2, NID1, NID2, NIPSNAP2, NKAPD1, NME1, NME2, NMT1, NOL3, NOL4L, NOL7, NOLC1, NONO, NOP10, NOP56, NOP58, NOPCHAP1, NOTCH2, NPLOC4, NPM3, NPY, NRDC, NSMCE1, NSUN2, NT5C, NT5DC2, NTMT1, NTPCR, NUCKS1, NUDCD3, NUDT1, NUDT21, NUDT3, NUDT5, NUP50, NUP58, NUTF2, NXN, NXT1, OAZ2, ODC1, OGDH, ORAI3, ORC6, ORMDL1, ORMDL2, OSTC, OSTM1, OTUB1, OXLD1, P3H1, P3H4, PABPN1, PAFAH1B2, PAIP2, PAK1IP1, PALLD, PALM2AKAP2, PAM, PAM16, PAPOLA, PAPSS2, PARK7, PARVA, PBDC1, PCBP1, PCDH17, PCDHGA4, PCLAF, PCNA, PDAP1, PDCD10, PDCD5, PDCD6, PDE5A, PDGFA, PDGFRB, PDHA1, PDPK1, PDZD11, PEA15, PEDS1, PET100, PFDN1, PFDN2, PFDN4, PFDN6, PFN1, PFN2, PGAM1, PGLS, PGRMC1, PHB1, PHC2, PHF11, PHF5A, PHLDA2, PHLDB1, PHTF2, PICALM, PID1, PIEZO1, PIGC, PIN1, PIN4, PIP4K2A, PITHD1, PITPNA, PITPNB, PKD1, PLA2G4A, PLAAT3, PLAT, PLBD2, PLEC, PLEKHA3, PLEKHM2, PLGRKT, PLOD1, PLP2, PLSCR3, PLXNA2, PMEPA1, PNO1, PNRC2, POLB, POLDIP2, POLE4, POLR1F, POLR2D, POLR2E, POLR2F, POLR2G, POLR2I, POLR3D, POMP, POP5, PPA1, PPFIBP1, PPIC, PPIG, PPOX, PPP1CB, PPP1CC, PPP1R14B, PPP1R18, PPP2CA, PPP2CB, PPP2R1A, PPP2R1B, PPP2R2A, PPP2R5E, PPP4R1, PRADC1, PRDX1, PRDX2, PRDX3, PRDX4, PRDX5, PRELP, PRICKLE1, PRKAR2A, PRNP, PRPS1, PRR13, PRR7, PRRC1, PRRX2, PRTFDC1, PSAP, PSMA1, PSMA3, PSMA4, PSMA6, PSMA7, PSMB1, PSMB2, PSMB3, PSMD14, PSMD7, PSMD8, PSME3, PSMG4, PTBP1, PTDSS1, PTGES, PTGS2, PTK2, PTK7, PTP4A1, PTP4A2, PTPMT1, PTPN12, PTPN18, PTPRA, PTPRF, PTPRM, PTRH1, PTRH2, PTTG1IP, PXDN, PXN, PYCR1, PYGL, QDPR, QSER1, RAB10, RAB11A, RAB18, RAB1A, RAB1B, RAB34, RAB3GAP2, RAB40B, RAB5A, RAB5C, RAB7A, RABAC1, RAC1, RAD23A, RAI14, RALA, RALBP1, RANBP1, RAP1A, RAP1B, RARA, RARRES1, RARRES2, RBIS, RBM14, RBM17, RBM18, RBM39, RBM8A, RBMS1, RBPJ, RBSN, RBX1, RCAN1, RCC2, RDX, RELA, RER1, RETREG2, REXO2, RFC1, RFC2, RFESD, RFK, RFXANK, RGL2, RGS19, RHEB, RHOA, RHOD, RHOQ, RIDA, RILPL1, RNF11, RNF121, RNF126, RNF14, RNF170, RNF181, RNF187, RNF216, RNF4, RNF7, RNFT1, RNMT, RNPS1, RP9, RPA2, RPA3, RPL17-C18orf32, RPL21, RPL22, RPL23, RPL24, RPL26L1, RPL27, RPL28, RPL31, RPL32, RPL35, RPL36AL, RPL37A, RPL39, RPLP2, RPP21, RPS11, RPS12, RPS15, RPS16, RPS17, RPS21, RPS23, RPUSD1, RRAGA, RRAGC, RRBP1, RRP15, RRP36, RRP8, RSL1D1, RSL24D1, RTF1, RWDD1, RWDD4, S100A10, S100A11, S100A2, S100A6, SAE1, SAP18, SAR1A, SAR1B, SBDS, SCAMP3, SCAND1, SCARA3, SCARF2, SCOC, SCP2, SDC2, SDHC, SEC11A, SEC11C, SEC13, SEC22B, SEC23A, SEC31A, SEC61A1, SEC61B, SEC61G, SEC62, SELENOF, SELENOH, SELENOM, SELENOT, SELENOW, SEPTIN10, SEPTIN2, SEPTIN9, SERF2, SERINC1, SERP1, SERPINB6, SERPINE1, SERPINE2, SERTAD1, SERTAD3, SETD7, SF3B6, SFRP1, SFRP2, SFRP4, SFT2D1, SGTA, SH3BGRL3, SH3PXD2A, SH3PXD2B, SHC1, SHISA4, SHISA5, SIGMAR1, SKA2, SKIC8, SKP1, SLC10A3, SLC20A2, SLC25A1, SLC25A39, SLC25A5, SLC30A9, SLC35B1, SLC38A10, SLC39A1, SLC39A6, SLC39A7, SLC40A1, SLC50A1, SLC71A2, SLC7A5, SLIRP, SMAD5, SMAD6, SMAD7, SMAP1, SMARCA4, SMC1A, SMC2, SMDT1, SMIM14, SMIM19, SMIM7, SMIM8, SMOX, SMURF2, SNAP29, SNF8, SNRNP200, SNRNP25, SNRPA1, SNRPB2, SNRPC, SNRPD1, SNRPD2, SNRPE, SNRPF, SNU13, SNX3, SNX6, SOD1, SOD3, SON, SPAG8, SPARC, SPATS2L, SPCS1, SPCS3, SPON2, SPPL2A, SPRED1, SPRING1, SREK1IP1, SRI, SRM, SRP14, SRP19, SRP72, SRP9, SRPK1, SRPRA, SRRM1, SRRM2, SRSF1, SRSF10, SRSF11, SRSF3, SRSF6, SRSF7, SS18L2, SSB, SSBP1, SSR1, SSR3, SSR4, SSRP1, ST3GAL4, ST3GAL5, ST6GALNAC4, STAT3, STAU1, STOM, STPG4, STT3B, STUB1, STX8, SUCLA2, SUGT1, SUMO1, SUMO2, SUPT16H, SUPT4H1, SURF1, SURF2, SURF4, SUZ12, SWAP70, SWI5, SYDE1, SYNCRIP, SYPL1, SZRD1, TAF10, TAF11, TAF12, TAF13, TAF9, TAGLN, TAOK2, TAX1BP3, TBCA, TBCB, TCEA1, TCTA, TEX264, TFDP1, TGFBI, TGFBR2, TGIF2-RAB5IF, TGS1, THAP7, THBS2, THOC6, THOC7, THUMPD1, TIMM10, TIMM17A, TIMM17B, TIMM22, TIMM8A, TIMM8B, TIMP1, TK1, TLNRD1, TM2D1, TM9SF3, TMA7, TMCO1, TMED10, TMED3, TMED4, TMED5, TMEM101, TMEM106C, TMEM109, TMEM126A, TMEM126B, TMEM129, TMEM134, TMEM147, TMEM14A, TMEM165, TMEM200A, TMEM205, TMEM208, TMEM214, TMEM248, TMEM259, TMEM263, TMEM42, TMEM47, TMEM50A, TMEM60, TMEM9B, TMOD3, TMSB4X, TMX1, TNC, TNIP1, TNPO1, TOM1L2, TOMM20, TOMM7, TOX4, TPI1, TPM3, TPM4, TPP1, TPRG1L, TPRKB, TPST1, TPX2, TRA2B, TRAM1, TRAM2, TRAPPC3, TRAPPC4, TRAPPC5, TRIOBP, TRIR, TRMT112, TSLIG3A, TSN, TSPAN17, TSPAN3, TSPAN31, TSPAN4, TSPAN6, TSR3, TTLL12, TUBA1B, TUBB, TWF1, TXNDC12, TXNDC17, TXNDC5, TXNDC9, TXNL4A, U2SURP, UAP1, UBALD2, UBAP2, UBAP2L, UBB, UBE2A, UBE2B, UBE2C, UBE2D2, UBE2D3, UBE2G2, UBE2J1, UBE2J2, UBE2K, UBE2M, UBE2NL, UBE2Q1, UBE2S, UBE2T, UBE2V1, UBE2Z, UBE3A, UBL5, UBQLN1, UBXN4, UCHL3, UCHL5, UCK2, UFC1, UFD1, UGDH, UQCC4, UQCC5, UQCR10, UQCRFS1, UQCRQ, URM1, UROS, USF2, USP1, USP10, USP14, USP16, USP22, USP5, USP9X, UTP11, UTP6, UXT, VAMP4, VAPA, VARS1, VASH2, VAT1, VAX2, VBP1, VCF1, VCL, VDAC1, VDAC2, VDAC3, VKORC1, VKORC1L1, VOPP1, VPS25, VPS28, VPS29, VPS35, VPS36, VSTM4, VTI1B, WASF2, WASHC3, WASL, WBP4, WDR45, WDR82, WDR83OS, WFDC1, WFS1, WIPI1, WIPI2, WSB2, WTAP, XPO4, XPO5, XPO6, XTBD1, YAF2, YIF1A, YIPF4, YIPF5, YKT6, YRDC, YTHDC1, YTHDF3, YWHAB, YWHAH, YWHAQ, YWHAZ, ZBTB38, ZC3H15, ZCCHC17, ZCRB1, ZDHHC3, ZMAT5, ZNF146, ZNF326, ZPR1, ZRANB2
